Paper: PMC9180950
Source: Rummagene, which extracts columns of genes from supplementary tables. Genes are given as human symbols even where the study used another organism, and not in the table's order.

Column: ijms-23-06263.nxml--Target_Genes
Caption: QuantStudio 6 Flex Real-Time PCR System (Applied Biosystems, Foster City, CA, USA). All primers (**Table 2**)  Nucleotide sequences of primersqPCRPPARγCD36ACC1FASNSCD1TFR1TFR2ZIP14DMT1FTLFTHFPNHAMPBMP2BMP6SMAD1SMAD4SMAD5SMAD8PPIAMeDIPPPARγ
Genes (17): SMAD4, TFRC, SLC39A14, FASN, SLC40A1, BMP6, SMAD1, SCD, SMAD9, FTL, SMAD5, PPIA, FTH1, HAMP, CD36, TFR2, BMP2
